Gene lists read by software from the paper's tables and supplementary files (Rummagene). Names were converted to human gene symbols, whatever the organism studied; row order is not kept.

Genes (11): CD19 CD34 CD44 CD80 CD86 ICAM1 NT5E PECAM1 PTPRC THY1 VCAM1
Column: JIR2015-316351.nxml--Surface_marker
Caption: and negative for CD11b, CD31, CD19, CD34, CD45, CD80, CD86, and HLA-DR (Figure 2, **Table 1**)  Immunophenotypes of UC-MSCsCD11bCD31CD73CD90CD80CD106HLA-ABCHLA-DRSox-2CD19CD44CD34CD54CD45CD105CD86Nestin

Paper: PMC4609456
